Paper: PMC13654873
Source: Rummagene, which extracts columns of genes from supplementary tables. Genes are given as human symbols even where the study used another organism, and not in the table's order.

Column: 10585_2026_10433_MOESM1_ESM.pdf-0-AAMP
Genes (33): ADRA2B, HK3, CXCR2, FBP1, DDR2, HAS1, CDKN2A, FGL2, ANGPT2, C3, AKT1, EGFR, DPYSL3, CHAD, F11R, CLDN1, BMP7, CCL8, BAD, GATA4, APOH, COL5A2, CNN1, ADAM28, ADGRA2, FOXO4, CUL1, CASP8, CSF2RB, EMILIN1, ERBB2, CD46, EPAS1

Column: 10585_2026_10433_MOESM1_ESM.pdf-0-ABI3BP
Genes (33): FHL1, ANGPTL2, CXCR3, EPCAM, BAG2, AEBP1, CLDN3, F3, ERBIN, CD82, HKDC1, COL18A1, FRAS1, DSC2, CSPG4, AKT2, CHD4, COL6A1, EMILIN3, CDS1, CAV1, C3AR1, CCR2, GDF15, DENND5A, HDAC5, FERMT2, BMPER, CX3CL1, EGLN2, ADGRG1, ADAM8, AQP1

Column: 10585_2026_10433_MOESM1_ESM.pdf-0-ACHE
Genes (33): COL6A2, ANGPTL4, EPHA1, ARAP2, FREM1, CXCR4, ADGRB1, DENR, GPX1, CST7, GDF5, BMPR1A, AGGF1, CXADR, HDHD3, CCR3, HLA-DPB1, DST, VEGFD, CLDN4, ERBB3, AKT3, CEACAM1, ADAM9, EMP3, EGLN3, FGF18, COL1A1, CBLC, FAM174B, CHI3L1, CADM1, CDC42

Column: 10585_2026_10433_MOESM1_ESM.pdf-0-ACTG2
Genes (33): FLI1, AGR2, EIF2AK3, GDF6, CLDN7, FAP, FGF2, GREM1, CALCRL, CEACAM5, CXCL10, CDH1, ECM1, AREG, BMPR1B, CYB561, CD163, COL1A2, ANPEP, HMOX1, CHP1, COL6A3, CCBE1, HEG1, ALB, DESI1, ENO1, EREG, EPHA2, ADGRB3, FREM2, ADAMTS1, CTNNB1

Column: 10585_2026_10433_MOESM1_ESM.pdf-0-ACVR1
Genes (32): HGF, CYBB, FGF9, CHP2, EPHB1, FLT1, CEACAM6, FST, BCAS1, GIMAP4, EIF4E2, HOXA5, ADAMTS12, CLEC2B, AGRN, FASLG, CALD1, CDH11, COL3A1, CD24, COL7A1, CTNND1, ARHGAP32, BMPR2, ALDOA, CCDC80, ERMP1, DICER1, ECM2, GRHL2, ENO2, CXCL11

Column: 10585_2026_10433_MOESM1_ESM.pdf-0-ACVR1C
Genes (33): ESRP1, CDH13, BNC2, CTSG, FBLN1, EIF4EBP1, ALOX5, EPHB3, CHRDL1, HOXA7, FLT4, AP1M2, DLC1, CD2AP, AGT, BGN, CLEC3B, GSN, CAMK2A, FGFR1, CXCL12, ADAMTS8, HIF1A, CYP1B1, ECSCR, COL4A1, COMP, ENO3, CEP170, CCL11, GIMAP6, FSTL1, ARHGDIB

Column: 10585_2026_10433_MOESM1_ESM.pdf-0-ACVRL1
Genes (33): CLIC4, DAG1, HOXB13, DLG1, ASPN, ETV4, GTF2I, BICC1, AHNAK, GJA5, EDN1, FMOD, FGFR2, FBLN5, COL4A2, CCL21, CEP295, CREBBP, CAMK2B, FUT3, CTSH, APC, CHRNA7, CD34, ELF3, CXCL13, ADAP1, BRMS1, EPHB4, ENPEP, AMH, CDH2, HIPK1

Column: 10585_2026_10433_MOESM1_ESM.pdf-0-ADAM15
Genes (33): ENPP2, FXYD6, GLYR1, GZMK, FGFR3, HOXB3, EPN3, EGF, DCC, COL4A6, BMP4, ANG, CCL5, ADD1, EVI2A, CD36, CXCL17, FN1, CRIP2, CTSK, ELK3, CAMK2D, CDK14, ATP5IF1, FBN1, AKAP12, CFP, DLL4, BTG1, CIB1, APOD, CLU, HIPK2

Column: 10585_2026_10433_MOESM1_ESM.pdf-0-ADAM17
Genes (33): CD44, CRISPLD2, DCN, ADM2, FOXC2, CTSL, BMP5, CKMT1A, EP300, CDKN1A, EMCN, EPS8L1, HAPLN1, CAMP, CCL7, HPSE, FBN2, APOE, PALM2AKAP2, DPT, FGFR4, CMA1, CGN, GALNT7, EVPL, COL5A1, ANGPT1, B3GNT3, CXCL8, C1S, GPI, EGFL7, HK2

Column: 10585_2026_10433_MOESM1_ESM.pdf-1-HRAS
Genes (36): SFRP2, PTEN, POPDC3, KRT14, LOXL2, SLC35A3, NME1, RAC2, INHBE, MAP3K7, NR4A1, PLCG1, MYCL, SNRPF, RORB, SERINC5, PTPRM, SPDEF, MMP14, SMAD5, OCLN, ITGA6, IL15, PDGFA, NDNF, ITGB4, RBX1, MS4A4A, LAMC1, KCNJ8, S100A7, PKM, ID2, PGK1, PRF1, MET

Column: 10585_2026_10433_MOESM1_ESM.pdf-1-HSD17B12
Genes (36): SLC37A1, NME4, LAMC2, PKN1, RPS27A, KRT19, OGN, LRG1, POSTN, SH2B3, SPHK2, PTGDS, SOD1, SERPINA1, ID4, PIK3CA, IL18, ITGA7, MMP17, NDP, ITGB6, RELN, MYH11, S1PR1, PRKCB, MS4A6A, PDGFC, KDM1A, MFAP4, RAF1, IRF6, SMAD9, MAPK1, NR4A3, CAVIN1, PLCG2

Column: 10585_2026_10433_MOESM1_ESM.pdf-1-HSP90B1
Genes (36): PTTG1, IFNG, SH2D3A, LTBP4, KDR, KRT7, NDRG1, LDHA, SMC3, OLFML2B, NRCAM, SLC44A4, SERPINE1, ISL1, IL1A, MYLK, ITGB7, SORD, MAPK3, PKNOX1, NODAL, PDGFRB, MMP2, PLEKHO1, SPINK5, ITGA8, RAMP1, PTGIS, RPS6KB1, SACS, MGAT5, PPFIBP2, RGCC, PIK3CD, PRKCG, MT3

Column: 10585_2026_10433_MOESM1_ESM.pdf-1-HSPB1
Genes (36): NF1, PDK1, LEFTY1, IGF1, MAPKAPK3, MTA1, PRKCZ, PIK3CG, SAMSN1, MYO1D, PTGS2, PLS1, SMOC1, OVOL2, RPS6KB2, ITGB8, SERPINF1, PPL, PTX3, NRP1, SOX17, PLA2G10, SH3YL1, MGP, ISLR, SLIT2, RAMP2, ITGA9, JCAD, RHOA, IL1B, LAD1, MMP24, SPINT1, LUM, NOS2

Column: 10585_2026_10433_MOESM1_ESM.pdf-1-HSPG2
Genes (36): LAMA1, MTBP, MCAM, NRP2, MYO5C, SLPI, LY96, IL33R, RNH1, LGALS1, RB1, ITGA1, NF2, PTK2, PLA2G2A, SERPING1, SCG2, ITM2A, NOS3, P3H1, PROK2, SMURF1, SOX2, PIK3R1, PLXDC1, KISS1, RRAS, PDPN, MMP3, IGFBP4, ITGAM, MISP, SHB, PPP1R16B, PXDN, SPOCK3

Column: 10585_2026_10433_MOESM1_ESM.pdf-1-HUNK
Genes (36): IL1RN, MMP9, PEBP4, ROBO4, SMAD1, PTK2B, PIK3R2, NOTCH1, LHFPL6, KLK3, PYCARD, MAF, SERPINH1, MTDH, ITGB1, RTN4, LAMA3, SPP1, P3H2, MMP1, ITGA11, NAA15, NRXN1, PPP2CB, JAG1, RBL1, SMURF2, PROM1, PLXNC1, SOX9, MED1, PLA2G2D, SIRT1, SCNN1A, NFAT5, IGFBP7

Column: 10585_2026_10433_MOESM1_ESM.pdf-1-IBSP
Genes (36): NFATC2, IL10RA, ROCK1, NRXN3, SMAD2, ITGA2, KRAS, JAM2, NAP1L3, RBL2, PLXND1, PTK6, PECAM1, SET, PPP2R1A, IL6, MAP2K1, MTOR, SDC4, PIK3R5, SKP1, MMRN2, MED23, ITGB1BP1, SNAI1, RUNX1, MMP10, PRR15L, LIFR, PLA2G3, LAMA4, SRC, PCOLCE, NOX5, SP1, QKI

Column: 10585_2026_10433_MOESM1_ESM.pdf-1-ICAM1
Genes (35): PLAU, ITGB2, PTPRB, PFKFB1, PPP3R1, MUC1, RAB25, NFKB1, SNAI2, MPDZ, PIK3R6, PRSS22, SPARC, NPR1, SMAD3, ITGA3, ILK, NCAM1, ROCK2, KRIT1, SELE, MMP12, SLC12A6, SETD2, RBM47, LAMA5, RUNX1T1, LLGL2, MAP2K2, JAM3, IL11, SRF, PDCD10, NTRK1, PMP22

Column: 10585_2026_10433_MOESM1_ESM.pdf-1-ID1
Genes (36): RAC1, OAS1, SPARCL1, ITGB3, MYC, JUN, ITGA5, SNAI3, MMP13, KRT1, MRC1, NID2, SMAD4, SLC2A1, NUCLEOLIN, PITX2, PRSS8, PRELP, RORA, PNPLA6, MEOX2, RBPJ, PLAUR, NR3C1, MAP2K4, SFRP1, IL13RA2, PFKFB4, LOX, SRGN, PTPRC, LAMB3, S100A14, PDCL3, INHBA, SEMA3E

Column: 10585_2026_10433_MOESM1_ESM.pdf-2-SRPK2
Genes (15): WIPF1, TGFB1, TNFSF13, VEZF1, SV2B, ZFYVE16, AGK, TPSD1, TMPRSS2, VAMP8, EDC3, NUBP1, ZKSCAN5, ELOB, TIMP1

Column: 10585_2026_10433_MOESM1_ESM.pdf-2-SRPX2
Genes (15): SYK, PRPF38A, VHL, TSHR, TMPRSS4, TGFB2, TIMP2, AMMECR1L, TNMD, WNT5A, EIF2B4, TCF20, ZNF143, VASH1, ZFYVE9

Column: 10585_2026_10433_MOESM1_ESM.pdf-2-SSTR2
Genes (14): TGFBI, TIMP4, TNN, VAV2, TSPAN1, VIM, ZNF346, CC2D1B, SAP130, WNT5B, ERCC3, TCF3, SYNE1, TMPRSS6

Column: 10585_2026_10433_MOESM1_ESM.pdf-2-ST14
Genes (13): TGFBR2, CNOT10, VIT, SF3A3, TNC, TACSTD2, TWIST1, VAV3, TJP2, FCF1, TNS1, TCF4, WWTR1

Column: 10585_2026_10433_MOESM1_ESM.pdf-2-STAB1
Genes (12): GPATCH3, VCAM1, CNOT4, TJP3, TLK2, TNF, ZC3H12A, TNXB, VPS13A, TAL1, THBS1, TWIST2

Column: 10585_2026_10433_MOESM1_ESM.pdf-2-STAB2
Genes (13): HDAC3, COG7, TEK, TXNIP, TOM1L1, VSIG4, ZCCHC24, TNFRSF12A, TBX1, VCAN, TMUB2, TLR4, THBS2

Column: 10585_2026_10433_MOESM1_ESM.pdf-2-STAT1
Genes (13): TBX4, VWA1, TMC6, MRPS5, ZEB1, TF, DDX50, TYMP, TRIM39, TNFRSF1A, THBS4, VEGFA, TP53

Column: 10585_2026_10433_MOESM1_ESM.pdf-2-STAT3
Genes (13): VWA2, MTMR14, TPM2, UBA52, TMEM100, VEGFB, ZEB2, USP39, THY1, DHX16, TBXA2R, TNFSF10, TFDP1

Column: 10585_2026_10433_MOESM1_ESM.pdf-2-SULF1
Genes (13): UTS2, TIE1, TFPI2, ELOC, ZFPM2, CDC50B, VEGFC, ZC3H14, TPSB2, DNAJC14, TNFSF12, NOL7, WARS1

Column: 10585_2026_10433_MOESM1_ESM.pdf-4-Unnamed_0
Genes (11): ADGRB3, MFAP4, VCAM1, SELE, CCR2, ITGA8, SEMA3E, PTGDS, PRELP, OGN, FREM2

Column: 10585_2026_10433_MOESM1_ESM.pdf-5-Unnamed_0
Genes (11): S100A14, CKMT1A, PTTG1, TSPAN1, CEACAM6, AGR2, KRT19, BMP7, PLA2G2A, PRR15L, SNRPF
